Paper: PMC10286995
Gene lists read by software from the paper's tables and supplementary files (Rummagene). Names were converted to human gene symbols, whatever the organism studied; row order is not kept.

Column: pone.0287133.s003.xlsx-Sheet1-The_336_unique_proteins_pulled_down_by_the_anti-Flag_antibody_in_the_ORF-wt-transfected_HCT116_cells
Caption: pulled down by the anti-Flag antibody in the ORF-wt-transfected HCT116 cells (Fig 4B and **S2 Table**)  The 336 unique proteins pulled down by the anti-Flag antibody in the ORF-wt-transfected HCT116 cells.(XLSX)  Click here for additional data file
Genes (333): ISY1, RANBP9, IMP3, C1orf174, TFAM, MTARC2, JCAD, UTRN, GLMN, IGF2R, CREM, MRPS6, CHMP1A, TOMM20, RFT1, ORC2, P4HA2, ACAD10, RGPD1, PAXBP1, RCN2, FIG4, MPLKIP, GTF2E2, MLST8, MAK16, TMEM160, SULT1A4, SGPP1, WAPL, DYRK1A, INTS5, CNOT6, PTPN9, TMEM87A, TAPBP, PARP12, MAP7D1, KIF1B, ZC3H8, DRAP1, PIP4K2A, MYO9B, PXDN, MRM1, ERGIC2, SUGP2, PAK1IP1, VPS52, RPS19BP1, MTX3, SDF2L1, KLF16, S100A13, MTG2, LRTM3, GTF2F2, MTCL1, RABGGTB, BCL7B, ZC2HC1A, BAIAP2L1, NDUFAF4, LRRC8E, SLC25A36, N4BP2, STIM1, SUMO3, MOB2, ZNF384, UTP11, MAD2L2, PBRM1, GLIPR2, HMGN1, CAPRIN2, NMT1, STK11IP, RAB2B, PIGT, UTP4, ZC3H13, SLC25A40, DOCK6, ZNF581, MRM3, ALKBH2, TNIK, POLR1E, SRSF11, ERCC3, NOL11, UXT, NDUFB6, RBIS, SUZ12, WDHD1, GLOD4, NOLC1, CUX1, COQ8A, PWP1, MRPS18C, C11orf98, DST, RHOF, CUL2, ESD, TMOD2, CPD, LRRC7, MYO1A, RPRD1A, STOM, CNOT10, DNAJB4, ZC3H10, GNG5, TM7SF2, RAB32, CREBRF, RMI1, SOX21, KNOP1, TIMM23, MRPL2, KATNA1, ATAT1, NOMO1, COX7B, SIN3A, CD59, TRIM56, RAB12, CDC40, CCDC86, ARPC5, ANKRD17, KPNA4, RICTOR, MRPL54, TRAPPC4, SYT1, SMG1, PRKAA1, WDR24, GNL2, MEPCE, RP2, CEP104, TUBB8B, ZYX, ZNF444, ZNF593, INTS9, MYO1E, TSEN34, RIF1, CNTNAP4, FBXO7, MED27, MACROH2A2, NAXE, PLP2, ATP12A, CSNK1G3, IPO4, CCNK, RYR1, MYH7B, KDM3B, NADK, LAS1L, PREB, TCEAL4, UCK2, SH3PXD2B, DOCK5, RPTOR, PARD6B, POP7, EIF2A, STIM2, PHOSPHO1, PAWR, ZNF687, LSM6, MICU1, DCAF8, SGSH, VAV2, APEX2, UTP20, LSS, SCAF1, GRB7, DPP3, DHX57, EXOSC5, TCAF1, RAD50, MRPL41, AK4, SPECC1, TTC27, HUWE1, LIG1, CTCF, PMPCA, SEC31A, TAF6L, SRP72, C2CD5, MRPS10, LDB1, SLC25A19, HEATR3, NDUFA11, ZNF629, CARMIL2, RAB21, LIG3, UBE2NL, ZNF579, CTPS2, HLA-C, GHITM, YIPF5, FTSJ3, ABI1, GLE1, SNX9, LAMTOR3, PPP1R9A, UBR3, SRC, LRRC42, CLIP1, ANO2, RBM12, PKP4, COLGALT2, MELTF, ZNF771, KIFC1, SHROOM2, FAT3, BCKDHA, ARAF, GLB1, AP1M1, PALM, SH3GL1, LRRC41, STK4, EXD2, RING1, PPFIA1, ASCC2, RBM28, ABR, OOEP, HPF1, GCAT, VPS50, TRAF6, TBC1D17, PLEKHG3, CALN1, PLEKHA5, DNMT1, ELOVL5, IKBKG, ANP32A, GNS, MTTP, LRRC1, AHCTF1, CDC27, MUTYH, CDK11B, LPCAT2, PALM2AKAP2, ARMC8, POP1, CUL3, NBEAL2, NUP43, CASK, NPM3, RCBTB1, TMA7, PRPS1, MRPL30, F5, DRG2, NSMCE3, TASOR2, CORO2A, EXOSC2, MOB4, WDR74, MVD, NFKB1, TXNL1, ARHGEF2, CLN6, MAP2K4, NME6, PTGR3, LRCH1, MRE11, RPIA, YEATS4, VPS16, PTPMT1, HBE1, TRUB1, GNPDA1, DCAF13, PBXIP1, GALNT1, AIF1L, PPIF, MEX3D, MYCBP2, MACF1, CAB39L, CLPB, ABHD16A, PKP2, CUL4A, EXOC8
